Gene lists read by software from the paper's tables and supplementary files (Rummagene). Names were converted to human gene symbols, whatever the organism studied; row order is not kept.

Genes (12): ASCL2, BMPR1B, CATSPERG, CTBP2, EBF2, EHBP1, IRX4, LOXL2, MLPH, MMP7, RGS17, ZNF652
Column: supp_ddv203_ddv203supp_data2.xlsx-S2_Table_a-TCGA_PRAD_tumour_Genes
Caption: Supplementary Data

Genes (14): CFAP44, CHMP2B, DMAC2, IRX4, LDAH, MMP7, MSMB, MTRF1L, OTX1, PDLIM5, PIK3C2B, RAD51B, SLC22A3, TSPO
Column: supp_ddv203_ddv203supp_data2.xlsx-S2_Table_a-EuroBATS_Skin
Caption: Supplementary Data

Genes (11): BAIAP2L1, C19orf33, CEP57L1, EEFSEC, GGCX, LDAH, MTRF1L, NKX3-1, PDLIM5, TSPO, VPS53
Column: supp_ddv203_ddv203supp_data2.xlsx-S2_Table_a-EuroBATS_Adipose
Caption: Supplementary Data

Genes (13): ANO7, CCND1, FOXP4, GPRC6A, ITGA6, KRT8, LMTK2, MAT2A, MLPH, PBXIP1, PDLIM5, SLC22A3, ZNF652
Column: supp_ddv203_ddv203supp_data2.xlsx-S2_Table_b-Gene_refGene
Caption: Supplementary Data

Genes (15): AS3MT, ASCL2, BMPR1B, CATSPERG, CTBP2, EBF2, EHBP1, IRX4, LOXL2, MLPH, MMP7, RGS17, SLC68A1, TTLL12, ZNF652
Column: supp_ddv203_ddv203supp_data2.xlsx-S2_Table_b-Genes
Caption: Supplementary Data

Paper: PMC4572072
